Paper: PMC8811534
Source: Rummagene, which extracts columns of genes from supplementary tables. Genes are given as human symbols even where the study used another organism, and not in the table's order.

Column: mmc7.xlsx-Sheet1-Gene_list
Genes (287): CXCL1, ABCA1, LMAN2, HCAR2, NT5DC2, HS1BP3, MXRA7, APH1A, CCL8, NACC1, ARID5B, HLA-E, KRT19, MUC13, ATP6AP1, OGDH, CD37, EDEM2, APOBEC3A, LTBR, C1QA, GSN, DNALI1, PDIA6, ATOX1, H1-4, AQP5, GRN, MIF4GD, IFITM3, ALMS1, ACAA1, FAM229B, ITGA5, GGA1, H1-2, IFITM1, PARVG, KRT7, ATG16L2, MAL2, ISG20, ARHGAP30, BIRC3, KCNK6, DUSP16, PARP10, NFAT5, NDST1, LZTS3, INPPL1, AKAP1, CDK2AP1, AGR2, EMP2, KRT5, GPD1, INF2, CEBPD, CKS2, FNIP2, GATAD2B, NINJ1, CTSD, GSTA1, MYH9, NFE2L1, BST2, EIF3B, GAA, MBD6, CXCL16, ITGA2, LSM12, FOXQ1, EGFR, GSK3A, DYNLRB2, NEBL, IL4R, FCGRT, ENPP4, FBP1, KLF5, ATP1A1, H6PD, HBEGF, ERC1, ANKRD13D, CCND1, NT5E, CCDC80, LEPROT, FMO2, ASS1, NUMA1, COX6A1, GCNT3, ADCY7, ITPKB, BAIAP2L1, EVA1C, KRT17, NEDD4L, NUCB1, ADGRG1, ARAP1, GART, ITGB5, MVP, FAM216B, MT1E, DSG2, FNBP1L, MDM2, AQP3, PGD, MAP7, PBX1, ACLY, ITGAL, CXCL17, FBXO6, ITPK1, GORASP1, KIAA1671, NAGLU, ABHD2, ACSS1, ERBB3, FREM2, ARHGDIA, NCLN, PES1, CIC, HES1, MICAL1, CHID1, MBD1, GLYR1, ARHGEF12, EFTUD2, ITGB2, HLF, KSR1, B3GNT7, NRP2, OSMR, PARD6B, HTRA1, CEP20, LDB1, ITGB1, EXT1, ITGAM, FMO3, CGNL1, IGSF6, ARFGEF3, NUP210, FLNA, MECOM, CCL2, LRIG3, PARVA, PCP4L1, EFHD1, EGR1, HLA-B, ABCC3, MYO5C, PEAK1, ORAI2, FBXO36, TMT1B, CYBA, APOL2, CXCL6, MAN2B1, MYO10, GRK2, CD81, KHNYN, NFIB, MYADM, CMTM6, CNN3, DDRGK1, CPT1A, MYO1G, GALNS, LMO7, ACADVL, PDCD11, LGALS3BP, ANKRD52, H3-3A, AKT1, NADSYN1, LRP1, MYO1D, ITGAX, BAX, H2AC6, PDIA4, LRP10, KLHDC9, GPAT4, GNB2, C2CD2L, MAL, CPVL, H4C8, AK4, DDB1, IFI27, NPTN, DDAH1, DHRS9, LRRC25, AGAP1, CYB5R3, DPP7, KRT8, LCN2, MAP6, PCNX3, DOK2, KIAA1217, HOPX, FKBP8, HSPB8, CD2BP2, CP, ABLIM1, ECM1, HK1, MPZL2, EMC1, GULP1, MAPK8IP3, GPX2, CD300E, OLFML2B, NFIA, LAIR1, HOOK1, GANAB, MT2A, CEACAM5, COLGALT1, KIAA1143, ENAH, MYO1B, ACER3, AUTS2, C1QC, CLUH, LEMD2, MUC21, EHF, DEPTOR, MAP3K11, ALOX5, KRT18, DDOST, H2BC5, LMNA, MGAT1, ADGRE5, CORO1B, AP1M1, GRINA, ARID5A, MEIS1, IFFO1, ELF3, BSDC1, FMN1, FAM114A1, GIGYF1, APOL1, BANF1, GADD45A, MBNL2, GPR107, EMILIN2

Column: mmc8.xlsx-Sheet1-Gene_list
Genes (58): ARRB1, CCL8, LTB, NTN1, IL15, CSF1, FAM3C, CMTM3, CCL7, GPI, HMGB1, CCL22, PGLYRP1, CCL2, CSF3, IL16, CXCL6, EBI3, GDF15, CCL17, IL1B, LIF, CMTM8, IL24, IL32, IL34, CXCL10, CXCL13, CXCL16, KITLG, CMTM1, CXCL17, CXCL8, IL18, CX3CL1, CSF2, AREG, CXCL1, CCL20, IL1RN, BMP6, LITAF, NAMPT, CCL21, OSM, IL6, CCL19, GREM1, MIF, CLCF1, CXCL12, C5, CRLF1, CMTM7, EDN1, CTF1, IL10, GRN
